Gene lists read by software from the paper's tables and supplementary files (Rummagene). Names were converted to human gene symbols, whatever the organism studied; row order is not kept.

Genes (52): AGAP2, AKR1C2, AKT3, ARID1A, ARID5B, ASPM, ATM, CBFB, CCND1, CDH1, CDKN2A, CEP170, CHD4, CHD8, CHL1, CNTN4, CNTN6, COL18A1, CSMD1, CTCF, CTNNB1, ERBB2, FGFR2, FHIT, FN1, GATA3, KRAS, LRP1B, LTO1, MCL1, MDM4, MTOR, NFATC1, NFE2L2, NRAS, NUMA1, PDE4D, PIK3CA, PPP2R1A, PRKN, PTEN, RB1, RBFOX1, SDCCAG8, SIN3A, SLC16A1, SMC3, TP53, TP53BP1, TPR, WWOX, ZFHX3
Column: 13059_2016_1114_MOESM2_ESM.xlsx-Table_S1-Table_S1_Significantly_mutually_exclusive_alterations_found_in_the_pan-cancer_data_at_a_maximum_FDR_of_1

Genes (72): ABCB1, ADCY1, AFDN, AMPH, APC, ARHGAP35, ATR, ATRX, AXIN2, BCL2L1, BCOR, BRAF, CASP8, CCND1, CCNE1, CDH1, CDK12, CDKN2A, CDKN2B, CIC, CSMD1, CTCF, CTNNB1, DICER1, DMD, EGFR, EP300, ERBB2, ESR1, FBXW7, FHIT, FN1, FOXA2, GNAS, HUWE1, ING1, IRS2, KALRN, KAT6A, KMT2C, KRAS, LIFR, LRP1B, LTO1, MAP2K4, MAP3K1, MAP3K4, MDC1, MDM2, MECOM, MYC, NF1, NSD1, NSD3, PDE4D, PIK3CA, PIK3CB, PIK3CG, PIK3R1, PPP2R1A, PRKN, PRPF8, PTPRD, RASA1, RBMX, RNF43, SMARCA4, SPOP, TAF1, TP53, TRIO, WWOX
Column: 13059_2016_1114_MOESM2_ESM.xlsx-Table_S1-Unnamed_2

Paper: PMC5162102
